Paper: PMC5718814
Gene lists read by software from the paper's tables and supplementary files (Rummagene). Names were converted to human gene symbols, whatever the organism studied; row order is not kept.

Column: khvi-13-12-1330236.nxml--Molecular_Adjuvant
Caption: increase DNA vaccine immunogenicity.62 A more comprehensive list of molecular adjuvants is included in **Table 1**  Molecular adjuvants tested in vivoCD40LCD80/86GM-CSFICAM-1IFN-γIL-2IL-4IL-7IL-8IL-10IL-12IL-15IL-18MCP-1M-CSFMIP-1αRANTES
Genes (10): CCL2 CCL5 CD40LG ICAM1 IL10 IL15 IL18 IL2 IL4 IL7
